Source: Rummagene, which extracts columns of genes from supplementary tables. Genes are given as human symbols even where the study used another organism, and not in the table's order.

Genes (109): LRRK2, ATG16L1, SH2B3, SLC22A5, HLA-DRB1, AFF3, CCNY, BLK, ITGAM, IL7R, TNFSF4, TNFSF15, ICOSLG, UHRF1, CD226, ZNF365, ITLN1, CDK6, ANXA3, PTTG1, RBPJ, INS, HSPA1A, TNIP1, SBNO2, SELP, IL12A, NOD2, ARID5B, PRKCQ, ATG5, IRF5, IFIH1, NFKBIE, ERAP1, TRAF1, MECP2, CCR1, SCUBE1, ORMDL3, ECM1, TNFAIP3, IRGM, PXK, BANK1, PDCD1, PTPN2, STAT3, IRAK1, STAT4, CD244, IL2, TSHR, PTPN11, LYN, NMNAT2, HLA-DRA, PTPN22, JAK2, HLA-DRB3, SPRED2, IL12B, PSMG1, RNF114, IL10, C2, KIF5A, CCR6, TGFB1, B3GNT2, ERBB3, DNASE1L3, ZEB1, FCGR2A, IL23R, C4B, ITPR3, DNASE1, CSF2, PRDM1, ICAM1, CD40, PIP4K2C, IL18RAP, C3, IKZF3, UBE2L3, TNFRSF6B, CD83, CD6, MST1, ETS1, TYK2, CD40LG, XKR6, IL2RA, FCGR3A, IFNG, ZFP36L1, FCGR3B, NKX2-3, CCL21, PLD4, RELA, PHF19, ICA1, RGS1, JAZF1, CD19
Column: v1.xml-Table_1-Genes_associated_with_ADs

Paper: PMC3577986
